Source: Rummagene, which extracts columns of genes from supplementary tables. Genes are given as human symbols even where the study used another organism, and not in the table's order.

Genes (5): ASMTL, CSF2RA, IL3RA, LOC124900597, SLC25A6
Column: mmc1.pdf-0-Unnamed_0; mmc4.pdf-10-Unnamed_0

Genes (84): ABCF1, ABR, ANKRD1, ANKRD18B, ARHGDIG, BAG6, BFAR, CCHCR1, CCNB1IP1, CD5, CENPP, CFD, CHCHD10, CHORDC1, CRYM, CSNK2B, DDR1, DENND11, DGAT1, DHRS4, DMBT1, DRC1, DYNLT2, EEF1D, EGR2, EGR3, EGR4, EHMT2, ERVFRD-1, GALNT15, GBA1, GFUS, GGNBP2, GOLGA8O, GTF2H1, H2AC16, HCK, HLA-A, HOOK1, HYOU1, IL3RA, IPPK, KIAA1143, LRRTM2, LSM14A, MARF1, MOAP1, MOB2, MSRB3, MYO3B, NAIP, NELFE, OCLN, OPRD1, OR2B8, OSGEP, PDIA2, PLCL2, PLEKHM1, PPEF2, PTCHD1, PTPN5, PUF60, RASSF4, REXO4, REXO5, RIPK3, RPS17, RPS6KA1, SCARF1, SCRG1, SLC35A2, SLC5A9, SLX1B, SPDYE11, SRCIN1, TAP1, TAP2, TAS2R20, THEMIS, TPRKB, VARS2, WFDC3, ZYX
Column: mmc3.xlsx-TSS_coordinates-Gene_name

Paper: PMC11764084
